Paper: PMC8531305
Gene lists read by software from the paper's tables and supplementary files (Rummagene). Names were converted to human gene symbols, whatever the organism studied; row order is not kept.

Column: 41467_2021_26297_MOESM4_ESM.xlsx-DGIdb-ensembl_gene_id
Caption: out to comparatively interrogate transcriptome and methylome profiles (Fig. 4a). The process yielded around **1**  Supplementary Dataset 1
Genes (309): A2M, ABCC3, ACBD4, ACKR3, ACSS1, ACTC1, ACVR1C, ACY3, ADAMTS4, ADARB2, ADCYAP1, ADRA1B, AGT, AHR, ALDH1A3, ALDH3A1, ALDH3B1, ALPL, ANO1, ANXA3, AOX1, ASGR1, B4GALNT1, BACE1, BCAR1, BDH1, BRSK2, C1R, CA10, CA3, CACNA1C, CACNB2, CACNG7, CBR1, CCK, CD247, CD55, CDH1, CDH5, CDO1, CDS1, CFLAR, CH25H, CHRNA1, CHRNA3, CHRNA9, CHRNB4, CLU, CMKLR1, CNR1, CNTN1, COL11A1, COL18A1, COL1A1, COL1A2, COL24A1, COL2A1, COMT, CPT1A, CROT, CRYZ, CTSF, CTSO, CX3CL1, CXCL12, CYP1B1, CYP26C1, CYP27A1, CYP2J2, CYP7B1, DDAH1, DDR1, DGKG, DNMT3A, DPP7, DSP, DUSP23, EDN3, EEF1A1, EGFR, EGR2, ELOVL4, ENO2, ENOSF1, ENPEP, EPCAM, EPHA6, EPHA7, EPHB6, EPHX2, ERG, ESR2, FGF1, FGFR2, FLOT1, FURIN, FZD5, FZD6, GABRA4, GABRA5, GABRB2, GABRB3, GABRG3, GAD1, GALNT14, GATM, GDNF, GFAP, GFRA2, GGACT, GGT1, GHR, GJB2, GNAS, GNPDA1, GPD2, GPR17, GPR83, GPX7, GPX8, GRIA1, GRID1, GRIK4, GRIN2A, GRIN2D, GRIN3A, GRK5, GRM1, GRM2, GRM7, GSTM4, H2AC25, HAS3, HCAR1, HEBP1, HFE, HGF, HK1, HLA-A, HLA-DRA, HLA-DRB1, HOXB1, HPGD, HRH1, HRH2, HS3ST1, HSPA1A, HSPA1L, HTR1B, IGF1, IGF2, IGFBP7, IKZF1, IL4R, KCNA1, KCNH1, KCNH2, KCNH5, KCNIP1, KCNJ12, KCNN3, KCNS3, KDR, KIT, KRT18, KRT19, KRT8, LAMA1, LCAT, LGALS1, LGR5, LIMK1, LPAR3, LRAT, MAP3K9, MAPK13, MAPT, MBP, ME1, ME3, MGMT, MGST1, MITF, MKNK1, MLC1, MME, MSLN, MTHFR, MYD88, NCAN, NEK11, NGF, NMNAT3, NOS2, NOS3, NOTCH1, NOTCH4, NPR3, NPY, NR1D1, NR3C1, NRG1, NTF3, NTRK1, NTSR1, NUAK1, OASL, OPRD1, OPRK1, OPRL1, OXTR, P2RX7, P4HA2, PCCA, PCSK1, PCSK9, PDE10A, PDE1A, PDE2A, PDE4B, PDE4D, PDGFRA, PGAM2, PHGDH, PHKG1, PICK1, PLAT, PMAIP1, PNPO, PRKACB, PRKCB, PRKCZ, PRKG1, PRLR, PTGER4, PTGFR, PTGS1, PTH1R, PTK2B, PXN, PYGM, RAMP1, RBP1, RDH5, RNPEPL1, RPS6KA2, RUNX1, RXRG, RYR1, RYR2, S100A11, SCG5, SCN1B, SCNN1B, SCNN1D, SCNN1G, SERPING1, SHH, SLC12A4, SLC12A5, SLC12A7, SLC16A3, SLC16A5, SLC1A5, SLC1A6, SLC25A18, SLC30A8, SLC32A1, SLC34A2, SLC6A15, SLC6A3, SLCO4C1, SMAD3, SNCA, SOST, STK24, SYK, TAC1, TACR1, TBXA2R, TCF7L2, TEC, TFAP2A, TGFBR2, THBD, THBS4, THRA, TLR3, TNFAIP6, TNFRSF10A, TNFRSF10B, TNFRSF1B, TNFSF13, TNFSF13B, TNFSF4, TNK2, TP73, TPBG, TRH, TRPC4, TRPC7, TRPV1, TRPV3, TSPO, TUBB6, TXNRD2, VIPR1, WT1, ZAP70

Column: 41467_2021_26297_MOESM4_ESM.xlsx-DGIdb-gene_symbol
Caption: out to comparatively interrogate transcriptome and methylome profiles (Fig. 4a). The process yielded around **1**  Supplementary Dataset 1
Genes (310): A2M, ABCC3, ACBD4, ACKR3, ACSS1, ACTC1, ACVR1C, ACY3, ADAMTS4, ADARB2, ADCYAP1, ADRA1B, AGT, AHR, ALDH1A3, ALDH3A1, ALDH3B1, ALPL, ANO1, ANXA3, AOX1, ASGR1, B4GALNT1, BACE1, BCAR1, BDH1, BRSK2, C1R, CA10, CA3, CACNA1C, CACNB2, CACNG7, CBR1, CCK, CD247, CD55, CDH1, CDH5, CDO1, CDS1, CFLAR, CH25H, CHRNA1, CHRNA3, CHRNA9, CHRNB4, CLU, CMKLR1, CNR1, CNTN1, COL11A1, COL18A1, COL1A1, COL1A2, COL24A1, COL2A1, COMT, CPT1A, CROT, CRYZ, CTSF, CTSO, CX3CL1, CXCL12, CYP1B1, CYP26C1, CYP27A1, CYP2J2, CYP7B1, DDAH1, DDR1, DGKG, DNMT3A, DPP7, DSP, DUSP23, EDN3, EEF1A1, EGFR, EGR2, ELOVL4, ENO2, ENOSF1, ENPEP, EPCAM, EPHA6, EPHA7, EPHB6, EPHX2, ERG, ESR2, FGF1, FGFR2, FLOT1, FURIN, FZD5, FZD6, GABRA4, GABRA5, GABRB2, GABRB3, GABRG3, GAD1, GALNT14, GATM, GDNF, GFAP, GFRA2, GGACT, GGT1, GHR, GJB2, GNAS, GNPDA1, GPD2, GPR17, GPR83, GPX7, GPX8, GRIA1, GRID1, GRIK4, GRIN2A, GRIN2D, GRIN3A, GRK5, GRM1, GRM2, GRM7, GSTM4, H2AC25, HAS3, HCAR1, HEBP1, HFE, HGF, HK1, HLA-A, HLA-DRA, HLA-DRB1, HOXB1, HPGD, HRH1, HRH2, HS3ST1, HSPA1A, HSPA1L, HTR1B, IGF1, IGF2, IGFBP7, IKZF1, IL4R, KCNA1, KCNH1, KCNH2, KCNH5, KCNIP1, KCNJ12, KCNN3, KCNS3, KDR, KIT, KRT18, KRT19, KRT8, LAMA1, LCAT, LGALS1, LGR5, LIMK1, LPAR3, LRAT, MAP3K9, MAPK13, MAPT, MBP, ME1, ME3, MGMT, MGST1, MITF, MKNK1, MLC1, MME, MSLN, MTHFR, MYD88, NCAN, NEK11, NGF, NMNAT3, NOS2, NOS3, NOTCH1, NOTCH4, NPR3, NPY, NR1D1, NR3C1, NRG1, NTF3, NTRK1, NTSR1, NUAK1, OASL, OPRD1, OPRK1, OPRL1, OXTR, P2RX7, P4HA2, PAK6, PCCA, PCSK1, PCSK9, PDE10A, PDE1A, PDE2A, PDE4B, PDE4D, PDGFRA, PGAM2, PHGDH, PHKG1, PICK1, PLAT, PMAIP1, PNPO, PRKACB, PRKCB, PRKCZ, PRKG1, PRLR, PTGER4, PTGFR, PTGS1, PTH1R, PTK2B, PXN, PYGM, RAMP1, RBP1, RDH5, RNPEPL1, RPS6KA2, RUNX1, RXRG, RYR1, RYR2, S100A11, SCG5, SCN1B, SCNN1B, SCNN1D, SCNN1G, SERPING1, SHH, SLC12A4, SLC12A5, SLC12A7, SLC16A3, SLC16A5, SLC1A5, SLC1A6, SLC25A18, SLC30A8, SLC32A1, SLC34A2, SLC6A15, SLC6A3, SLCO4C1, SMAD3, SNCA, SOST, STK24, SYK, TAC1, TACR1, TBXA2R, TCF7L2, TEC, TFAP2A, TGFBR2, THBD, THBS4, THRA, TLR3, TNFAIP6, TNFRSF10A, TNFRSF10B, TNFRSF1B, TNFSF13, TNFSF13B, TNFSF4, TNK2, TP73, TPBG, TRH, TRPC4, TRPC7, TRPV1, TRPV3, TSPO, TUBB6, TXNRD2, VIPR1, WT1, ZAP70
